Gene lists read by software from the paper's tables and supplementary files (Rummagene). Names were converted to human gene symbols, whatever the organism studied; row order is not kept.

Genes (6): F8, F3, F7, ATP5PF, F2, F5
Column: pharmaceutics-12-00143.nxml--Formula_Code
Caption: As shown in **Table 2**  Composition and characteristics of prepared niosomal formulationsF1F2F3F4F5F6F7F8

Paper: PMC7076437
